Gene lists read by software from the paper's tables and supplementary files (Rummagene). Names were converted to human gene symbols, whatever the organism studied; row order is not kept.

Genes (38): ABHD17A, BBC3, C8orf82, CDCA7L, CDKN1C, CRIP2, ENKD1, FAM89B, FBXL8, GALK1, INAFM1, IRF2BP1, ISYNA1, JUND, KLRF1, LCN10, MIB2, MIF, MROH6, MRPL41, PPP1R35, RABAC1, RHPN1, RNF126, S1PR4, SDF2L1, SLC67A1, TMED7-TICAM2, TMEM259, TRABD, TRADD, TRIR, TSR3, TYMP, ZNF467, ZNF524, ZNF579, ZNF628
Column: 12031_2024_Article_2251.nxml-Table_5-Ensembl_ID; 12031_2024_Article_2251.nxml-Table_5-Unnamed_1

Genes (18): CAPZA2, CDCA7L, DOHH, HLA-DRB1, IFNLR1, ISY1-RAB43, KLF2, LCN10, LRFN1, LRP3, MZT2A, NME3, RABAC1, SDF2L1, SLC35F3, SMN1, TLNRD1, ZNRF2
Column: 12031_2024_Article_2251.nxml-Table_6-Target_gene_Entrez_ID

Genes (19): CAPZA2, CDCA7L, DOHH, HLA-DRB1, IFNLR1, ISY1-RAB43, KLF2, LCN10, LRFN1, LRP3, MGAT2, MZT2A, NME3, RABAC1, SDF2L1, SMN1, TLNRD1, ZNF703, ZNRF2
Column: 12031_2024_Article_2251.nxml-Table_6-Gene_symbol

Genes (188): ABHD13, ABHD17A, ACTR6, ALKBH7, AMN1, ANTKMT, AP1S2, ARL5A, ARL5B, ATP5F1D, BBC3, BBS10, BCL2A1, C1orf122, C8orf82, CALHM6, CAPZA2, CASD1, CCDC85B, CD58, CDC26, CDCA7L, CDKN1C, CEBPB, CEBPD, CGRRF1, CHMP5, CHST7, CIMAP1B, CITED4, COL18A1, COMMD8, COPS2, CRIP2, CRLS1, CTU1, CYSLTR1, DCUN1D5, DERPC, DHCR24, DNAJB14, DNPH1, DOHH, DPM1, DPY30, DYNLT3, EIF3CL, ENKD1, ETNK1, EVA1B, EVI2A, FAM156A, FAM156B, FAM89B, FBXL15, FBXL8, FCHO2, FEM1A, FMC1-LUC7L2, FPGT, GALK1, GMFB, GNG10, GOLT1B, GPR171, GRAMD1C, GZMB, H1-10, HAGHL, HAT1, HIGD1A, HLA-DRB1, IDUA, IER5L, IFNLR1, IFT80, INAFM1, IRF2BP1, IRF2BPL, ISY1-RAB43, ISYNA1, JOSD2, JUNB, JUND, KATNBL1, KLF2, KLRB1, KLRF1, KPNA5, KRT10, LCN10, LDLR, LIME1, LINGO3, LOC122513141, LOC728392, LRFN1, LRFN4, LRP3, LY96, LYPLAL1, MED21, MGAT2, MIB2, MIF, MOB4, MROH6, MRPL41, MXD3, MZT2A, MZT2B, NAPRT, NCR3, NME3, NTNG2, NXT2, OLIG1, PANX2, PDCD10, PDZK1IP1, PIM3, PKN2, PPDPF, PPP1R16A, PPP1R35, PSMA2, PYROXD1, RABAC1, REX1BD, RHOB, RHPN1, RNF126, RPL17-C18orf32, RSL24D1, S1PR4, SCAND1, SCOC, SDF2L1, SENP7, SLC30A1, SLC67A1, SLX9, SMIM24, SMN1, SMN2, SRP9, ST3GAL6, SUB1, TGIF2-RAB5IF, TICAM2, TLNRD1, TMED7-TICAM2, TMEM126B, TMEM160, TMEM259, TMEM276-ZFTRAF1, TMX3, TNFRSF4, TPGS1, TRABD, TRADD, TRAM1, TRAPPC5, TRIAP1, TRIR, TSR3, TWF1, TXNDC9, TYMP, ZBTB41, ZFPM1, ZMYM1, ZNF219, ZNF267, ZNF302, ZNF414, ZNF441, ZNF467, ZNF493, ZNF524, ZNF579, ZNF628, ZNF703, ZNF787, ZNF83, ZNF865, ZNF92, ZNRF2
Column: 12031_2024_2251_MOESM1_ESM.docx-2-

Genes (190): ABHD13, ABHD17A, ACTR6, ALKBH7, AMN1, ANTKMT, AP1S2, ARL5A, ARL5B, ATP5F1D, BBC3, BBS10, BCL2A1, C1orf122, C8orf82, CALHM6, CAPZA2, CASD1, CCDC85B, CD58, CDC26, CDCA7L, CDKN1C, CEBPB, CEBPD, CHMP5, CHST7, CIMAP1B, CITED4, COL18A1, COMMD8, COPS2, CRIP2, CRLS1, CTU1, CYSLTR1, DCUN1D5, DERPC, DHCR24, DNAJB14, DNPH1, DOHH, DPM1, DPY30, DYNLT3, EIF3CL, ENKD1, ETNK1, EVA1B, EVI2A, FAM156A, FAM156B, FAM89B, FBXL15, FBXL8, FCHO2, FEM1A, FMC1-LUC7L2, FPGT, GALK1, GMFB, GNG10, GOLT1B, GPR171, GRAMD1C, GZMB, H1-10, HAGHL, HAT1, HIGD1A, HLA-DRB1, IDUA, IER5L, IFNLR1, IFT80, INAFM1, IRF2BP1, IRF2BPL, ISY1-RAB43, ISYNA1, JOSD2, JUNB, JUND, KATNBL1, KLF2, KLRB1, KLRF1, KPNA5, KRT10, LCN10, LDLR, LIME1, LINGO3, LRFN1, LRFN4, LRP3, LY96, LYPLAL1, MED21, MGAT2, MIB2, MIF, MOB4, MROH6, MRPL41, MT-ATP6, MT-CO2, MT-CYB, MT-ND4, MT-ND5, MXD3, MZT2A, MZT2B, NAPRT, NCR3, NME3, NTNG2, NXT2, OLIG1, PANX2, PDCD10, PDZK1IP1, PIM3, PKN2, PPDPF, PPP1R16A, PPP1R35, PSMA2, PYROXD1, RABAC1, REX1BD, RHOB, RHPN1, RNF126, RPL17-C18orf32, RSL24D1, S1PR4, SCAND1, SCOC, SDF2L1, SENP7, SLC30A1, SLC67A1, SLX9, SMIM24, SMN1, SMN2, SRP9, ST3GAL6, SUB1, TGIF2-RAB5IF, TICAM2, TLNRD1, TMED7-TICAM2, TMEM126B, TMEM160, TMEM259, TMX3, TNFRSF4, TPGS1, TRABD, TRADD, TRAM1, TRAPPC5, TRIAP1, TRIR, TSR3, TWF1, TXNDC9, TYMP, ZBTB41, ZFPM1, ZMYM1, ZNF117, ZNF219, ZNF267, ZNF302, ZNF414, ZNF441, ZNF467, ZNF493, ZNF524, ZNF579, ZNF628, ZNF703, ZNF787, ZNF83, ZNF865, ZNF92, ZNRF2
Column: 12031_2024_2251_MOESM1_ESM.docx-2-1

Genes (104): ABHD17A, ALKBH7, ANTKMT, ATP5F1D, BBC3, C1orf122, C8orf82, CCDC85B, CDCA7L, CDKN1C, CEBPB, CEBPD, CHST7, CIMAP1B, CITED4, COMMD8, CRIP2, CRLS1, CTU1, DNPH1, DOHH, EIF3CL, ENKD1, EVA1B, FAM89B, FBXL15, FBXL8, FEM1A, FMC1-LUC7L2, GALK1, GRAMD1C, H1-10, HAGHL, HLA-DRB1, IDUA, IER5L, IFNLR1, INAFM1, IRF2BP1, IRF2BPL, ISY1-RAB43, ISYNA1, JOSD2, JUNB, JUND, KLF2, KLRF1, KRT10, LCN10, LIME1, LINGO3, LRFN1, LRFN4, MGAT2, MIB2, MIF, MROH6, MRPL41, MZT2A, MZT2B, NAPRT, NME3, NTNG2, PANX2, PIM3, PPDPF, PPP1R16A, PPP1R35, RABAC1, REX1BD, RHOB, RHPN1, RNF126, RPL17-C18orf32, S1PR4, SCAND1, SDF2L1, SLC67A1, SLX9, SMN1, SMN2, TGIF2-RAB5IF, TLNRD1, TMED7-TICAM2, TMEM160, TMEM259, TNFRSF4, TPGS1, TRABD, TRADD, TRAPPC5, TRIR, TSR3, TYMP, ZNF219, ZNF414, ZNF467, ZNF524, ZNF579, ZNF628, ZNF703, ZNF787, ZNF865, ZNRF2
Column: 12031_2024_2251_MOESM1_ESM.docx-3-; 12031_2024_2251_MOESM1_ESM.docx-3-1

Genes (6): DEFA1, EIF3CL, FAM156B, GATA2, SERF1A, SERF1B
Column: 12031_2024_2251_MOESM1_ESM.docx-4-Gene_Symbol

Genes (24): CAMP, CRISP3, CTTN, DEFA1, DEFA4, FAM156A, FAM156B, GP1BB, GP9, HP, IFNAR2-IL10RB, ITGA2B, LOC102724594, MMP8, MYL9, NRGN, PF4, PRSS33, SPARC, ST20-MTHFS, TNFSF12-TNFSF13, TUBB1, ZACN, ZBED6
Column: 12031_2024_2251_MOESM1_ESM.docx-6-ENS_ID

Genes (23): CAMP, CRISP3, CTTN, DEFA1, DEFA4, FAM156A, FAM156B, GP1BB, GP9, HP, ITGA2B, MATR3, MMP8, MYL9, NRGN, PF4, PRSS33, SPARC, ST20-MTHFS, TNFSF12-TNFSF13, TUBB1, ZACN, ZBED6
Column: 12031_2024_2251_MOESM1_ESM.docx-6-Gene_Symbol

Genes (28): ABLIM3, ANK1, BCL2L1, CLDN5, CLU, CTTN, EPB42, FAM156B, FAXDC2, GMPR, GP1BB, ITGA2B, ITGB3, ITGB5, LOC102724594, MPIG6B, MYL9, NRGN, OSBP2, PDZK1IP1, RUNDC3A, SERPING1, SHISA4, SPARC, SPTB, TNS1, TRIM58, TUBB1
Column: 12031_2024_2251_MOESM1_ESM.docx-7-ENS_ID

Genes (27): ABLIM3, ANK1, BCL2L1, CLDN5, CLU, CTTN, EPB42, FAM156B, FAXDC2, GMPR, GP1BB, ITGA2B, ITGB3, ITGB5, MPIG6B, MYL9, NRGN, OSBP2, PDZK1IP1, RUNDC3A, SERPING1, SHISA4, SPARC, SPTB, TNS1, TRIM58, TUBB1
Column: 12031_2024_2251_MOESM1_ESM.docx-7-Gene_Symbol

Genes (5): ANKHD1-EIF4EBP3, DEFA1, HERC3, MEF2B, ZACN
Column: 12031_2024_2251_MOESM1_ESM.docx-8-Gene_Symbol

Paper: PMC11427494
